Paper: PMC4941276
Source: Rummagene, which extracts columns of genes from supplementary tables. Genes are given as human symbols even where the study used another organism, and not in the table's order.

Column: oncotarget-07-15772-s003.xlsx-Supplementary_TableXXXX_txt-Unnamed_9
Caption: described [25], we identified 60 putative target gene promoters (± 2.5KB around the TSS) (**Supplementary Table S3**)
Genes (59): ALPK1, CCN4, CEP350, CEP97, CHM, CMYA5, CNOT12, CNOT8, DGUOK, DUSP11, ENDOU, GEMIN5, GNG12, H2AC4, H2AC8, H2BC5, H3C4, H4C3, H4C4, H4C5, IFI16, IL20, KIF26B, LONP2, LRRC17, MBNL2, MOB1A, MRPL22, MTRF1, MYOF, N4BP1, NUP205, PCNP, PGRMC2, PHF11, PIK3C3, PMP22, PYY, QSOX1, SAMD9, SAP30L, SELENBP1, SEMA3A, SENP7, SERPING1, SLC2A3, SLC39A2, STAMBP, TNKS2, TOR1AIP1, TOR1AIP2, TPRKB, TRMT10C, TTC23, TWIST2, UBE2L6, VASN, WLS, ZBTB11
